Paper: PMC9768064
Source: Rummagene, which extracts columns of genes from supplementary tables. Genes are given as human symbols even where the study used another organism, and not in the table's order.

Column: 11357_2022_Article_685.nxml--Unnamed_0
Caption: We examined the plasma concentrations of **2**  Biomarker concentrations (pg/mL) in study participants. Data reported as mean (standard deviation)Activin AADAMTS13EotaxinFasGDF15ICAM1IL6IL7IL8IL15MCP1MDCMMP1MMP2MMP7MMP9MPOOPNPAI1PARCRAGERANTESSOSTTNFαTNFR1TNFR2VEGFA
Genes (20): IL6, ADAMTS13, SOST, TNFRSF1B, MMP9, MMP7, CCL5, VEGFA, ICAM1, IL7, SPP1, SERPINE1, TNFRSF1A, MPO, MMP1, CXCL8, GDF15, IL15, CCL2, MMP2

Column: 11357_2022_685_MOESM1_ESM.docx-0-Protein_name; 11357_2022_685_MOESM1_ESM.docx-2-Unnamed_0; 11357_2022_685_MOESM1_ESM.docx-3-Unnamed_0; 11357_2022_685_MOESM1_ESM.docx-4-Unnamed_0; 11357_2022_685_MOESM1_ESM.docx-5-Unnamed_0; and 4 more
Caption: Assay performance characteristics are reported in Supplemental Table **10**  Supplementary file1 (DOCX 53 KB)
Genes (19): MMP1, ADAMTS13, ICAM1, MMP9, IL7, CCL5, VEGFA, CXCL8, TNFRSF1A, IL6, MPO, MMP2, IL15, MMP7, SPP1, GDF15, SERPINE1, TNFRSF1B, SOST

Column: 11357_2022_685_MOESM1_ESM.docx-0-Alias
Caption: Assay performance characteristics are reported in Supplemental Table **10**  Supplementary file1 (DOCX 53 KB)
Genes (15): CCL2, MMP2, IL6, INHBA, SOST, MMP9, ADAMTS13, CCL11, ICAM1, TNF, CXCL8, SPP1, CCL18, TNFRSF1B, VEGFA

Column: 11357_2022_685_MOESM1_ESM.docx-1-Biomarker
Caption: Assay performance characteristics are reported in Supplemental Table **10**  Supplementary file1 (DOCX 53 KB)
Genes (18): MMP1, VEGFA, MPO, MMP2, ICAM1, CXCL8, IL7, CCL2, MMP9, CCL5, IL15, GDF15, IL6, MMP7, SOST, SPP1, ADAMTS13, SERPINE1
